Paper: PMC4443940
Source: Rummagene, which extracts columns of genes from supplementary tables. Genes are given as human symbols even where the study used another organism, and not in the table's order.

Column: 968743.f1.xlsx-Additional_File-1-Gene_or_genomic_region_name_as_reported_in_dbCPCO_database
Caption: Additional information and data related to this study is summarized in the Supplementary Material Excel document. Additional File 1: Information on the initial 149 SNPs. Additional File 2: SNPs (n=102) included in this study, allele frequencies, and genetic models. Additional File 3: Summary of previous literature reports on SNPs. Additional File 4: Kaplan-Meier curves (overall survival analysis). Additional File 5: Kaplan-Meier curves (disease free survival analysis). Additional File 6: Univariate and stage-adjusted Cox regression analysis results (overall survival). Additional File 7: Univariate and stage-adjusted Cox regression analysis results (disease-free survival)
Genes (61): CASP9, IL1A, GEMIN4, PTGS1, NFKBIA, CXCL8, CD44, IGF1, MSH3, SMAD7, TXNRD1, ALCAM, IRF2, PGR, RIPK1, CLOCK, FCGR3A, LGR5, TNFAIP3, EBF2, SFXN5, IRF8, MSH6, RRM1, TLR4, PTGS2, ESR2, HSPA5, MSH2, IRF6, CRP, ANGPT1, TLR2, CASP7, SHMT1, EZH2, MSRB1, NFKB1, TXNRD3, GNAS, EGF, SCD, CD47, MACC1, IKBKB, RAN, NLRP3, TXNRD2, IFNGR2, SELENON, TYMS, HS2ST1, IL1B, ODC1, IFNGR1, RBL1, CXCR2, TECTB, IL3, AGO2, GREM1

Column: 968743.f1.xlsx-Additional_File-2-Gene
Genes (48): MSRB1, IFNGR1, CASP7, SFXN5, TLR4, HSPA5, GEMIN4, RRM1, IRF8, PGR, IL1B, CD47, ESR2, GREM1, GNAS, EGF, NFKBIA, HS2ST1, SCD, CD44, TXNRD3, IRF2, MSH2, EBF2, CRP, ANGPT1, TXNRD2, CXCR2, SMAD7, ALCAM, MACC1, MSH6, IL1A, CXCL12, SHMT1, PTGS1, EZH2, TNFAIP3, PTGS2, TECTB, RAN, IFNGR2, IL3, LGR5, MSH3, CLOCK, SELENON, IGF1

Column: 968743.f1.xlsx-Additional_File-3-Gene_symbol
Genes (49): MSH2, SELENON, ALCAM, TLR4, CD44, GREM1, TARBP2, EZH2, IL1A, MSH3, MACC1, CASP7, TNFAIP3, EGF, IFNGR1, HSPA5, IGF1, MSRB1, IL1B, XPO5, IFNGR2, RAN, MSH6, PTGS1, CRP, CD47, EBF2, ANGPT1, SFXN5, TXNRD3, NFKBIA, PGR, SHMT1, LGR5, IRF8, TXNRD2, CXCR2, GEMIN4, IRF2, PTGS2, SMAD7, CLOCK, IL3, RRM1, TECTB, GNAS, HS2ST1, SCD, ESR2
